Paper: PMC7693035
Gene lists read by software from the paper's tables and supplementary files (Rummagene). Names were converted to human gene symbols, whatever the organism studied; row order is not kept.

Column: PATH-252-330-s002.xlsx-Table_S1-Table_S1_Primer_sequences_used_in_this_study
Caption: define genes as methylation‐positive. We used five CIMP markers (CACNA1G, IGF2, NEUROG1, RUNX3, and SOC**S1**)  Table S1. Primer sequences used in this study Table S2. List of genes in the custom Ampliseq gene panel used in this study Table S3. Comparison of clinicopathological and molecular characteristics between small intestinal‐type non‐ampullary duodenal lesions located in the proximal and distal parts of the duodenum Table S4. Relationship between CIMP‐high status and clinicopathological characteristics of non‐ampullary duodenal lesions Table S5. Summary of targeted amplicon sequencing data Table S6. Somatic nonsynonymous mutations found in 102 non‐ampullary duodenal lesions Table S7. Copy number alterations found in 102 non‐ampullary duodenal lesions  Click here for additional data file
Genes (6): IGF2, RUNX3, NEUROG1, SOCS1, CACNA1G, MLH1

Column: PATH-252-330-s002.xlsx-Table_S2-Table_S2_List_of_genes_in_the_custom_Ampliseq_gene_panel_used_in_this_study
Genes (15): ACVR2A, ARID2, BRCA2, ARID1B, ADAMTS18, CDC27, ACVR1B, BRAF, AKT1, APC, AXIN1, ARID1A, ASXL1, BOK, ATM

Column: PATH-252-330-s002.xlsx-Table_S2-Unnamed_1
Genes (15): CDHR1, CTNNB1, EPHA3, FAM193A, CDKN2B, CDK4, DNMBP, ERBB3, CDKN2A, ERBB2, ELF3, ERBB4, CNTN4, EPHA6, CDH1

Column: PATH-252-330-s002.xlsx-Table_S2-Unnamed_2
Genes (15): LRP1B, KIAA0040, KRAS, MIB2, MDM2, FGFR2, FRAS1, KDM6A, ATOSA, LOXHD1, FBXW7, GATA6, FLT3, KMT2D, GNAS

Column: PATH-252-330-s002.xlsx-Table_S2-Unnamed_3
Genes (15): PSME4, PMS2, OR5M3, NF1, RECQL4, PBRM1, MYC, PDYN, NRAS, PIK3CA, PTEN, MSH6, RAF1, RNF43, PIK3R1

Column: PATH-252-330-s002.xlsx-Table_S2-Unnamed_4
Genes (15): TGFBR2, TRO, SMARCA2, TGFBR1, SOX9, TP53, SMARCA4, STK11, SMAD4, ZSCAN1, RSPH14, SLITRK5, SMAD3, TCEAL4, SMARCB1
